Gene lists read by software from the paper's tables and supplementary files (Rummagene). Names were converted to human gene symbols, whatever the organism studied; row order is not kept.

Genes (6): ATP5PF, DNASE1L3, F2, F3, F5, PRB3
Column: main.nxml-Table_1-Main_effect

Paper: PMC11108819
